Source: Rummagene, which extracts columns of genes from supplementary tables. Genes are given as human symbols even where the study used another organism, and not in the table's order.

Genes (23): ATP1A2, ATP1A4, EFNA2, GABRA5, GABRB3, GABRG3, GNA15, GNG7, GRIN3B, KCNJ10, KCNJ9, MBD3, NOS1AP, NRTN, PALM, PSPN, RGS4, SEMA6B, SH3GL1, TLE2, TLE5, TLE6, UBE3A
Column: v1.xml-Table_2-Gene

Paper: PMC2708134
